Paper: PMC7490566
Source: Rummagene, which extracts columns of genes from supplementary tables. Genes are given as human symbols even where the study used another organism, and not in the table's order.

Column: main.nxml--Gene
Caption: 7000 (ThermoFisher Scientific). Each sample was run in duplicate and normalized to glyceraldehyde-3-phosphate dehydrogenase. **Table 1**  Primer TableATF3CCL5CCL18CCL23CCR7CD36COX2INDOIL1BIL10TGFBTNFNOS2MAFMRC1SLC38A6SLC7A5TGM2GAPDH
Genes (19): ATF3, CCL18, CCL23, CCL5, CCR7, CD36, GAPDH, IDO1, IL10, IL1B, MAF, MRC1, MT-CO2, NOS2, SLC38A6, SLC7A5, TGFB1, TGM2, TNF
